Source: Rummagene, which extracts columns of genes from supplementary tables. Genes are given as human symbols even where the study used another organism, and not in the table's order.

Genes (21): ACTA2 ACTN2 CCN2 COL1A1 GAPDH GDF3 HPRT1 LIN28A MMP9 MYH6 MYH7 NANOG NCF4 NOX4 NR2F2 PITX2 POSTN POU5F1 RAC2 SOX2 TNNT2
Column: 395_2022_918_MOESM7_ESM.docx-1-Name
Caption: Supplementary file7 (DOCX 74 KB)

Paper: PMC8904375
